Paper: PMC13536820
Source: Rummagene, which extracts columns of genes from supplementary tables. Genes are given as human symbols even where the study used another organism, and not in the table's order.

Column: v1.xml-Table_1-Gene
Genes (36): PTPN14, PTPN13, PTPRG, PTPRK, PTPRO, PTPN11, PTPN21, PTPRU, PTPN6, PTPRH, PTPN5, PTPN18, PTPN3, PTPRE, PTPRQ, PTPN4, PTPN2, PTPRJ, PTPN22, PTPRM, PTPRR, PTPRF, PTPRA, PTPRT, PTPN12, PTPN23, PTPRC, PTPN20, PTPN1, PTPRN2, PTPRN, PTPRS, PTPRD, PTPRB, PTPN7, PTPN9

Column: v1.xml-Table_2-PTP
Genes (6): PTPN14, PTPRO, PTPN11, PTPN1, PTPN6, PTPRB

Column: v1.xml-Table_3-PTP_target
Genes (14): PTPN4, PTPRG, PTPRJ, PTPRE, PTPN13, PTPN6, PTPN7, PTPRB, PTPRD, PTPN22, PTPN2, PTPRS, PTPN11, PTPN1
